Source: Rummagene, which extracts columns of genes from supplementary tables. Genes are given as human symbols even where the study used another organism, and not in the table's order.

Genes (67): ABCD3 ABCC1 RBP7 ABCA8 ELOVL6 UCP3 ABCA1 GAPDHS CETP ABCB5 ABCF1 ACSS3 ELOVL1 SCD ABCA4 IL15 ABCD4 ABCG4 KLF6 ABCA13 MECR HMGCS2 DGKQ FABP3 SLC27A6 PDPK1 DGKH PPARG LDLRAD4 PLIN4 WNT5B FADS6 ABCB1 PCK2 CEBPA ME3 LEPR KLF7 ABCC4 NPY2R KLF9 NPY APOA1 CIDEC ABCA5 ABCA12 FABP9 RXRG SCD5 ABCG2 DGKD GK LPL ADIPOQ ABCA2 FABP5 KLF5 BDNF MOGAT1 FABP4 ABCC9 FABP7 CYP7B1 ABCB8 PLIN3 ACSL1 KLF12
Column: 12864_2021_7459_MOESM5_ESM.xls-Table_S5-Unnamed_1
Caption: 72 DEGs related to lipid metabolism, and some representative DEGs were screened (Additional file **5**)  Additional file 5: Table S5: Screened DEGs related to lipid metabolism (DIMFPs vs DAFPs)

Genes (19): DGKQ FABP3 ELOVL6 SCD5 MOGAT1 PPARG DGKH PLIN3 FADS6 PLIN4 FABP4 RBP7 CEBPA DGKD SCD CIDEC RXRG ELOVL1 LPL
Column: 12864_2021_7459_MOESM10_ESM.xls-Table_S1-The_specific_primers_for_q-PCR_in_this_study
Caption: to design specific primers for each gene according to the GenBank sequence (Additional file **10**)  Additional file 10: Table S6: Information on the specific primers used for qRT-PCR

Paper: PMC8019497
